Source: Rummagene, which extracts columns of genes from supplementary tables. Genes are given as human symbols even where the study used another organism, and not in the table's order.

Genes (5): BMP15 CCNB1 GAPDH GDF9 MOS
Column: Table_1.DOCX-0-Genes
Caption: for 30 s, and 72°C for 30 s. All primers used are listed in **Supplementary Table 1**  Click here for additional data file

Paper: PMC7779485
